Paper: PMC13538360
Source: Rummagene, which extracts columns of genes from supplementary tables. Genes are given as human symbols even where the study used another organism, and not in the table's order.

Column: v1.xml-Table_1-Mutated_genes
Genes (11): ATM, BANF1, BLM, CTC1, ERCC4, LMNA, POLD1, POLG, RECQL4, SPRTN, WRN
